Paper: PMC4808892
Gene lists read by software from the paper's tables and supplementary files (Rummagene). Names were converted to human gene symbols, whatever the organism studied; row order is not kept.

Column: nutrients-08-00164.nxml--Gene_Symbol
Caption: genes (β-actin and β-2-microglobulin). Accession numbers and RNA primer sequences can be found in **Table 1**  Details of mRNA primer sequencesDGAT1DGAT2GPAT GPAMSPTLC1SPTLC2ASAH1ASAH2CERKCPT1BPPARGC1APPARAPPARDSDHBNDFU5B
Genes (12): ASAH1 ASAH2 CERK CPT1B DGAT1 DGAT2 PPARA PPARD PPARGC1A SDHB SPTLC1 SPTLC2
